Paper: PMC3820510
Source: Rummagene, which extracts columns of genes from supplementary tables. Genes are given as human symbols even where the study used another organism, and not in the table's order.

Column: v1.xml-Table_1-Gene
Genes (8): DES FOS GDF10 GRIA2 HMGN5 HOXA10 MMP3 S100G
